Source: Rummagene, which extracts columns of genes from supplementary tables. Genes are given as human symbols even where the study used another organism, and not in the table's order.

Genes (1518): A2M, ABI3, ACAA1, ACAA2, ACAT1, ACAT2, ACE, ACO2, ACOT13, ACP1, ACTR3, ACYP1, ADA, ADAM19, ADI1, ADIPOR1, ADORA3, AFDN, AGTRAP, AHCY, AIF1, AIM2, AK6, AKIP1, AKR1A1, AKR1B1, AKR7A2, ALDH1A1, ALDH9A1, ALG14, ALG5, ANAPC10, ANKRD22, ANP32A, ANP32B, ANXA11, ANXA6, AOAH, AP1S2, AP2M1, AP2S1, AP3D1, AP3S1, APBB1IP, APEX1, APH1B, APMAP, APOBEC3G, APOC2, APOE, APOL3, APOO, APRT, AQP1, AREG, ARF1, ARFGAP3, ARGLU1, ARHGAP18, ARHGDIB, ARID4A, ARID4B, ARID5B, ARL14EP, ARL3, ARL6IP5, ARLN, ARMH1, ARPC2, ARPC3, ARPC5, ARPC5L, ASCL2, ASF1B, ASGR1, ASPM, ASRGL1, ATAD2, ATF5, ATF7, ATG3, ATG5, ATOX1, ATP1B3, ATP2B1, ATP5F1A, ATP5F1B, ATP5F1C, ATP5F1D, ATP5MC3, ATP5PB, ATP5PD, ATP5PF, ATP5PO, ATP6AP2, ATP6V0B, ATP6V0C, ATP6V0D2, ATP6V0E1, ATP6V1D, ATP6V1F, ATP6V1G1, ATPAF2, ATRAID, ATRX, ATXN10, AURKA, AURKAIP1, AURKB, B2M, B3GNT8, BABAM2, BACC1, BAG1, BANF1, BASP1, BATF, BAZ1A, BBX, BCAS2, BCL2A1, BCL2L11, BCL2L12, BCL7B, BCLAF1, BEST1, BFAR, BID, BIRC3, BIRC5, BIRC7, BLOC1S2, BLVRB, BPTF, BRI3, BRIX1, BRK1, BST2, BTF3, BTN3A2, BUB3, BUD23, C12orf57, C12orf75, C14orf119, C19orf38, C1QA, C1QB, C1QBP, C1QC, C1orf122, C1orf162, C1orf54, C2, C3AR1, C3orf38, C8orf76, CACYBP, CALHM6, CALM1, CALM3, CAMK1, CAMLG, CAMTA1, CAPZB, CARD6, CARHSP1, CASP4, CAT, CBR1, CBR3, CCAR1, CCDC167, CCDC25, CCDC50, CCDC90B, CCDC91, CCL13, CCL18, CCL2, CCL23, CCL4L2, CCNA2, CCNB1, CCNB2, CCNDBP1, CCNI, CCT2, CCT3, CCT5, CCT6A, CCT7, CCT8, CD14, CD163, CD1D, CD1E, CD2, CD27, CD2BP2, CD300A, CD302, CD36, CD38, CD4, CD40, CD48, CD53, CD58, CD59, CD63, CD7, CD72, CD74, CD81, CD86, CDC20, CDC26, CDC40, CDC5L, CDCA3, CDCA4, CDCA5, CDCA8, CDK1, CDK4, CDKN1B, CDKN2D, CDKN3, CDS2, CDT1, CDV3, CEACAM21, CEACAM4, CENPA, CENPE, CENPF, CENPH, CENPK, CENPM, CENPU, CENPW, CEP55, CEP57, CFAP20, CFD, CFL1, CHAF1A, CHCHD1, CHCHD10, CHCHD2, CHCHD3, CHCHD6, CHCHD7, CHI3L1, CHMP2A, CHMP2B, CHORDC1, CHST11, CIBAR1, CISD1, CISD2, CISH, CKAP2, CKS1B, CKS2, CLEC10A, CLEC11A, CLEC2B, CLEC4A, CLEC4E, CLEC5A, CLIC2, CLN8, CLNS1A, CLPP, CLSPN, CLTA, CLTB, CMAS, CMC1, CMKLR1, CNBP, CNDP2, CNN2, CNTRL, COA4, COA5, COMMD1, COMMD3, COMMD4, COMMD5, COMMD7, COMMD8, COPB2, COPRS, COPS3, COPS5, COPZ1, COQ2, COQ7, CORO1A, CORO1B, COTL1, COX14, COX4I1, COX5A, COX5B, COX7A1, COX7A2L, COX7B, COX8A, COXFA4, CPM, CPNE1, CPVL, CR1, CREG1, CREM, CRYL1, CSNK2B, CST7, CSTA, CTDSP2, CTNNAL1, CTSC, CTSH, CTSK, CTSS, CTSZ, CTU1, CUL3, CWC27, CXCL10, CXCL11, CXCL13, CXCL9, CYBA, CYBRD1, CYC1, CYCS, CYP1B1, CYRIA, CYSTM1, CYTIP, CYTL1, DAD1, DAP3, DAXX, DAZAP1, DBF4, DBI, DCAF13, DCAF7, DCPS, DCTN2, DCTN3, DCTPP1, DDX39A, DDX39B, DDX3Y, DDX46, DEK, DERA, DERL1, DERL2, DESI1, DGUOK, DHFR, DHRS4, DHRS9, DHX29, DICER1, DMAC1, DNAJB11, DNAJC1, DNAJC15, DNAJC2, DNAJC21, DNAJC5B, DNAJC9, DNASE2, DNMT1, DNPH1, DNTTIP2, DPH3, DPM1, DPP3, DPY30, DPYS, DRAM1, DRAM2, DRAP1, DSE, DTD1, DTNBP1, DTYMK, DUSP3, DUSP4, DUT, DYNLL1, DYNLT1, DYSF, EAF2, EBNA1BP2, EBP, EBPL, ECHS1, ECI1, EEF1A1, EEF1B2, EEF1E1, EEF1G, EFHD2, EHD1, EID1, EIF1AY, EIF1B, EIF2S1, EIF3A, EIF3D, EIF3F, EIF3G, EIF3H, EIF3I, EIF3K, EIF3L, EIF3M, EIF4A1, EIF4A3, ELF1, ELOC, EMC3, EMC4, EMC6, EMC7, EMC8, EMP2, ENDOG, ENO1, ENPP2, ENTPD1, ENY2, EPB41L2, EPHX1, EPRS1, ERGIC2, ERH, ERP29, ERP44, ETFA, ETFB, ETFRF1, EVA1B, EVI2A, EXOSC1, EXOSC3, EXOSC7, EZH2, F13A1, FABP5, FADS1, FAM111A, FAM20A, FAM89B, FAS, FBP1, FCGR2B, FCGR3A, FCGRT, FCN1, FDX1, FEN1, FES, FGD4, FGFR1OP2, FGL2, FHL3, FIBP, FKBP3, FKBP5, FLT1, FLVCR2, FN1, FNBP1, FNTA, FOLR2, FOLR3, FRAT2, FTCDNL1, FTL, FUCA1, FUCA2, FUOM, FYB1, GABARAPL2, GALK1, GALM, GAPDH, GARIN4, GBP1, GBP5, GCH1, GDI2, GGCT, GGH, GGNBP2, GHITM, GIMAP1, GIMAP2, GIMAP4, GIMAP6, GIMAP7, GIMAP8, GINS2, GK, GLA, GLB1, GLDN, GLIPR1, GLMP, GLRX2, GLRX3, GLRX5, GM2A, GMDS, GMFG, GMNN, GMPS, GNA15, GNAI2, GNAS, GNB2, GNG10, GNG11, GNLY, GOLGA4, GOLGB1, GON7, GOPC, GPN3, GPNMB, GPR137B, GPR35, GPR84, GPSM3, GPX3, GRB2, GSDMA, GSDMD, GSN, GSTK1, GSTO1, GSTP1, GSTZ1, GTF2A2, GTF2B, GTF2F2, GTF2H5, GTF3A, GTF3C6, GTPBP4, GTPBP6, GTPBP8, GTSE1, GZMB, H1-10, H2AJ, H2AX, H2AZ1, H2AZ2, H3-3A, H3-3B, H4C3, HADHB, HAMP, HAPLN3, HAT1, HAUS1, HAVCR2, HBEGF, HCK, HCLS1, HCST, HDAC1, HDGF, HDGFL2, HEBP1, HEBP2, HHEX, HIGD2A, HIKESHI, HINT1, HLA-B, HLA-C, HLA-DMA, HLA-DMB, HLA-DOA, HLA-DOB, HLA-DPA1, HLA-DPB1, HLA-DQA1, HLA-DQB1, HLA-DRA, HLA-DRB1, HLA-E, HLX, HMCES, HMGA1, HMGB1, HMGB2, HMGB3, HMGN1, HMGN2, HMGN3, HMMR, HNRNPA1, HNRNPA2B1, HNRNPA3, HNRNPAB, HNRNPC, HNRNPD, HNRNPF, HNRNPH3, HNRNPR, HNRNPU, HNRNPUL1, HOMER1, HPRT1, HRH2, HS3ST2, HSBP1, HSD11B1, HSD17B4, HSDL2, HSP90B1, HSPA4, HSPA9, HSPD1, HTATIP2, HTRA4, IDH1, IDH2, IDO1, IFI16, IFI30, IFI35, IFNAR2, IFNGR2, IFT25, IGFBP7, IGSF6, IL13RA1, IL15RA, IL17RA, IL18, IL18BP, IL21R, IL2RA, IL32, IL4I1, IL7R, ILF2, ILF3, IMP3, IMPA2, INTS10, IQGAP2, IRAG2, IRF9, ISCA2, ISCU, ITGAE, ITGB1BP1, ITGB2, ITGB7, ITLN1, ITM2A, ITPA, ITPR2, JAK1, JAML, JCHAIN, JOSD2, JPT1, JTB, KARS1, KCNMA1, KDELR1, KDELR2, KGD4, KHDRBS1, KIAA0040, KIF20B, KIF2A, KIF5B, KIN, KLHDC3, KNSTRN, KPNA2, KRR1, KYAT3, LACTB, LAMTOR1, LAMTOR2, LAP3, LCP1, LCP2, LDHA, LDHB, LEPROTL1, LGALS2, LGALS9, LGMN, LILRB4, LILRB5, LIMD2, LIMS1, LIPA, LMNB1, LMO2, LPL, LRR1, LRRC61, LSM1, LSM2, LSM3, LSM4, LSM6, LTAP1, LTB, LUC7L3, LXN, LY86, LY96, LYAR, LYN, LYPLAL1, LYRM1, LYRM4, LYSET, LYSMD2, LYZ, M6PR, MACROH2A1, MAD2L1, MAF1, MAGEF1, MAGOH, MAGOHB, MALSU1, MAN2B1, MANF, MAP1LC3B, MAP2K2, MAP3K13, MAP3K8, MARCKSL1, MBD2, MBD4, MCFD2, MCM3, MCM4, MCM7, MCTS1, MCUB, MCUR1, MDH2, MEA1, MED28, MED8, MESD, METRNL, METTL5, METTL9, MFF, MGME1, MIEN1, MIF4GD, MIS18BP1, MKI67, MLEC, MMADHC, MMP12, MND1, MNDA, MOB1A, MPC1, MPC2, MPG, MPHOSPH10, MPLKIP, MPP1, MRC1, MRFAP1, MRPL11, MRPL12, MRPL13, MRPL15, MRPL16, MRPL17, MRPL18, MRPL20, MRPL21, MRPL3, MRPL34, MRPL35, MRPL4, MRPL40, MRPL41, MRPL43, MRPL47, MRPL48, MRPL51, MRPL58, MRPL9, MRPS10, MRPS11, MRPS12, MRPS14, MRPS15, MRPS16, MRPS23, MRPS24, MRPS25, MRPS34, MRPS6, MRPS7, MRTO4, MS4A4A, MS4A6A, MSN, MSRB2, MT1E, MT1F, MT2A, MTCH2, MTDH, MTF2, MTMR14, MTX1, MXD4, MYBL2, MYCBP2, MYDGF, MYL12A, MYL12B, MYL6, MYO1E, MZB1, MZT2A, MZT2B, N4BP1, N4BP2L2, NAA20, NAAA, NABP2, NACA, NAGA, NAIP, NANS, NAP1L1, NASP, NBDY, NCAPD3, NCAPH, NCF2, NCOA4, NCOR1, NDC80, NDFIP1, NDUFA10, NDUFA12, NDUFA8, NDUFA9, NDUFAB1, NDUFAF3, NDUFAF4, NDUFAF6, NDUFB11, NDUFB3, NDUFB5, NDUFB8, NDUFB9, NDUFC2, NDUFS2, NDUFS3, NDUFS4, NDUFS6, NDUFS7, NDUFS8, NDUFV2, NECAP2, NEK6, NFKB1, NIFK, NINJ1, NIPBL, NKG7, NME1, NME2, NME4, NMI, NMRK1, NNMT, NOL8, NOLC1, NOPCHAP1, NPC2, NPL, NPM1, NPM3, NQO2, NR3C1, NRGN, NRROS, NSD3, NSMCE1, NSMCE4A, NT5C3B, NTAN1, NUB1, NUCB2, NUDCD2, NUDT1, NUDT14, NUDT2, NUDT21, NUDT22, NUDT5, NUF2, NUSAP1, NUTF2, NXT1, OAZ1, OAZ2, OCIAD1, OLA1, OLFML2B, OMG, ORAI1, ORC6, ORMDL1, OSER1, OSTC, OXA1L, P2RY13, P2RY6, PAEP, PAICS, PALLD, PANK2, PARK7, PARL, PARP1, PBDC1, PBRM1, PCBD1, PCLAF, PCM1, PCMT1, PCNA, PDCD2, PDCD5, PDCD6, PDCD7, PDCL3, PDHA1, PDHB, PDIA3, PDIA6, PDSS1, PDZD11, PEA15, PEBP1, PEPD, PFKP, PFN1, PGAM1, PGLS, PGP, PHAX, PHB1, PHB2, PHF19, PHF23, PHF3, PHYKPL, PIGC, PIGF, PIGP, PIH1D1, PIM1, PITHD1, PLA2G7, PLAC8, PLBD1, PLEK, PLEKHO1, PLGRKT, PLIN3, PLK1, PLP2, PLPP5, PLTP, PMP22, PNN, POLE4, POLR1F, POLR2E, POLR2G, POLR2H, POLR2K, POLR3GL, POLR3K, POMP, POP4, POU2F2, PPA1, PPA2, PPIA, PPIB, PPIG, PPIH, PPM1G, PPM1N, PPP1CA, PPP1R10, PPP1R12A, PPP1R14A, PPP1R14B, PPP1R18, PPP4C, PPP4R2, PRADC1, PRCP, PRDX1, PRDX2, PRDX3, PRDX4, PRDX6, PRIM1, PRKAR2B, PRKCB, PRMT1, PRPF40A, PRPSAP1, PRPSAP2, PRRC2C, PSENEN, PSIP1, PSMA1, PSMA3, PSMA4, PSMA5, PSMA6, PSMB1, PSMB10, PSMB2, PSMB3, PSMB5, PSMB6, PSMB8, PSMB9, PSMC2, PSMC5, PSMD2, PSMD6, PSMD7, PSMD8, PSME1, PSME2, PSMF1, PSMG1, PSMG2, PSTPIP2, PTAFR, PTGES3, PTMA, PTP4A2, PTPN1, PTPN2, PTRHD1, PTS, PTTG1, PXK, PXMP2, QPCT, RAB13, RAB1A, RAB27A, RAB2A, RAB32, RAB5C, RAB5IF, RAB9A, RABL6, RAC2, RACK1, RAD51AP1, RAD51C, RALA, RAN, RANBP1, RANBP2, RAP1A, RARRES1, RASSF4, RASSF5, RBBP7, RBM17, RBM22, RBM27, RBM3, RBM38, RBM4, RBMX2, RBP1, RBPJ, REEP4, REEP5, RER1, REST, REX1BD, REXO2, RFC4, RFTN1, RGS10, RGS18, RGS2, RHEB, RHOBTB3, RHOG, RHOQ, RILP, RILPL2, RIPOR2, RMDN1, RMI2, RNASE2, RNASE6, RNASEH2B, RNASEH2C, RNASEK, RNASET2, RNF114, RNF115, RNF126, RNF13, RNF130, RNF7, RNH1, ROCK1, RPP30, RRAGC, RRAS, RRM1, RRM2, RRP36, RRP7A, RSF1, RSRP1, RTCA, RTN1, RTRAF, RUVBL1, S100A9, S100B, SAFB, SAFB2, SAMD9L, SAMSN1, SAP18, SAP30, SARAF, SARNP, SASS6, SCAMP2, SCAND1, SCIMP, SCPEP1, SDAD1, SDC2, SDHB, SDHC, SDSL, SEC11C, SEC13, SEC61B, SELENOF, SELENOP, SELENOT, SELL, SERF2, SERP1, SERPINB1, SERPINF1, SF3B2, SF3B4, SF3B5, SF3B6, SFPQ, SFT2D1, SFXN4, SGO1, SGO2, SGTB, SH2B2, SH3BGRL, SH3PXD2B, SHCBP1, SHKBP1, SHMT1, SHMT2, SIAH2, SIGIRR, SIGLEC10, SIGLEC7, SKA2, SLAMF7, SLAMF8, SLBP, SLC25A3, SLC25A39, SLC25A5, SLC25A6, SLC2A6, SLC31A1, SLC31A2, SLC39A11, SLC39A3, SLC39A8, SLC40A1, SLC4A1AP, SLC7A7, SLU7, SMAP1, SMAP2, SMARCA4, SMC2, SMC3, SMC4, SMC6, SMCHD1, SMCO4, SMIM12, SMIM15, SMIM19, SMIM20, SMIM3, SNAP23, SNAP29, SND1, SNF8, SNRNP25, SNRPA, SNRPA1, SNRPB, SNRPC, SNRPD1, SNRPD3, SNRPE, SNRPF, SNRPG, SNX2, SNX20, SNX24, SNX5, SNX6, SNX9, SOCS1, SOD1, SOD2, SP100, SPAG7, SPATS2, SPC25, SPCS1, SPCS3, SQOR, SRA1, SRFBP1, SRGN, SRI, SRM, SRP14, SRP19, SRPK1, SRPK2, SRRM2, SRSF10, SRSF2, SRSF3, SRSF9, SS18L2, SSB, SSBP1, SSC5D, SSR3, SSRP1, STAT1, STK17A, STMN1, STOML2, STRAP, SUB1, SUCLG1, SUCNR1, SUGT1, SUMO2, SURF1, SURF4, SUSD3, SYCE1, SYK, SYNCRIP, SYNGR1, TACC3, TADA3, TAF10, TAF12, TAF9, TALDO1, TAP1, TASL, TBC1D1, TBCB, TBXAS1, TCN2, TCP1, TDG, TDP2, TECR, TERF1, TET2, TEX264, TEX30, TFAM, TFG, TGFB1, THAP11, THEMIS2, THG1L, THOC2, THOC7, THRAP3, THUMPD3, THYN1, TIFAB, TIMM17A, TIMM9, TIMMDC1, TIMP1, TIPE2, TIPRL, TK1, TLN1, TM2D2, TMBIM4, TMBIM6, TMED3, TMEM106C, TMEM107, TMEM109, TMEM126A, TMEM126B, TMEM138, TMEM141, TMEM147, TMEM14B, TMEM14C, TMEM167A, TMEM176A, TMEM176B, TMEM179B, TMEM208, TMEM223, TMEM230, TMEM273, TMEM37, TMEM50A, TMEM59, TMEM60, TMEM70, TMF1, TMIGD3, TMPO, TNFAIP8, TNFRSF14, TNFSF10, TNFSF12, TNFSF13, TNFSF13B, TNS3, TOMM20, TOP1, TOP2A, TP53RK, TPM1, TPM4, TPMT, TPR, TPRKB, TPSAB1, TPSB2, TPST2, TPT1, TPX2, TRAFD1, TRAPPC1, TRAPPC2B, TRAPPC4, TRAPPC5, TREM2, TRIP11, TRIR, TRMT10C, TSEN34, TSFM, TSPAN33, TTC9C, TUBA1A, TUBA1B, TUBA4A, TUBB, TUT7, TWF2, TXN, TXN2, TXNL1, TXNL4A, TYMP, TYMS, TYW3, U2SURP, UBAC1, UBALD2, UBE2A, UBE2C, UBE2D1, UBE2D2, UBE2D3, UBE2E1, UBE2I, UBE2J1, UBE2K, UBE2L3, UBE2L6, UBE2R2, UBE2S, UBE2T, UBE2V1, UBE2V2, UBXN4, UCHL3, UCP2, UFC1, UFD1, UQCRB, UQCRC1, UQCRC2, UQCRFS1, UQCRH, URI1, USB1, USF2, USP1, USP16, USP48, UTP18, UXT, VAMP5, VAMP8, VASP, VBP1, VCAN, VCF1, VCF2, VCP, VDAC1, VDAC2, VDAC3, VIM, VMA21, VNN2, VPS26C, VPS28, VPS29, VPS35, VPS36, VRK1, VSIG4, VSIR, VWA5A, WAS, WASF2, WASHC3, WDR18, XRCC5, XRCC6, XRN2, YBX1, YBX3, YIF1B, YWHAB, ZBTB38, ZC3H15, ZC3H18, ZCRB1, ZDHHC12, ZDHHC24, ZFY, ZNF106, ZNF506, ZNF638, ZNF706, ZNHIT3, ZWINT
Column: 12967_2022_3620_MOESM5_ESM.xlsx-2_DEGs_Macrophages-2_Differentially_expressed_genes_between_macrophages_from_solid_and_acinar_samples
Caption: and dendritic cells based on the expression of canonical markers (Additional file 11: Fig. S**5**)  Additional file 5: Table S5. Data of myeloid cells analysis. (1) Gene list of signatures for macrophages; (2) Differentially expressed genes between macrophages from solid and acinar samples; (3) Gene list of signatures for DCs; (4) Differentially expressed genes between mregDCs from solid and acinar samples

Genes (998): ACAA2, ACAP1, ACHE, ACOT9, ACP1, ACTB, ACTN1, ACTR1A, ACTR2, ADAM19, ADAM8, ADPGK, AFDN, AHSA1, AIF1, AK2, AK3, AKAP13, AKIRIN2, ALCAM, ALOX5AP, ANKRD11, ANKRD44, ANP32B, ANTXR2, ANXA11, ANXA2, ANXA3, ANXA4, ANXA7, AP1S1, AP2M1, AP3S1, APH1A, APMAP, APPL1, APRT, ARAP2, ARF1, ARF3, ARF4, ARF5, ARHGDIB, ARHGEF2, ARID1B, ARID4A, ARID4B, ARL2, ARL6IP1, ARL6IP5, ARL6IP6, ARL8B, ARLN, ARPC1A, ARPC2, ARPC3, ARPC4, ARPC5, ARPC5L, ARPP19, ASAP1, ASMTL, ATF5, ATG3, ATOX1, ATP1B3, ATP5F1A, ATP5F1B, ATP5F1D, ATP5MC1, ATP5MC3, ATP5PF, ATP5PO, ATP6AP1, ATP6V0B, ATP6V0D1, ATP6V0E1, ATP6V1D, ATP6V1E1, ATP6V1F, ATP6V1G1, ATRX, ATXN10, AURKAIP1, BABAM1, BANF1, BASP1, BATF, BATF3, BAZ1A, BBLN, BCAP31, BCKDK, BCL2A1, BCL2L11, BCL2L14, BCL3, BCL7C, BID, BIRC3, BLVRA, BNIP2, BRD4, BRI3, BRK1, BSG, BTF3, BTN2A2, BUB3, BZW1, BZW2, C11orf58, C12orf57, C14orf119, C19orf53, C1QA, C1QB, C1QC, C1orf122, C9orf78, CACYBP, CALM1, CALM2, CALM3, CAMTA1, CAP1, CAPG, CAPNS1, CAPZA2, CAPZB, CARD16, CASP3, CAT, CCAR1, CCDC12, CCDC167, CCDC28B, CCDC50, CCDC90B, CCL17, CCL19, CCL22, CCL4L2, CCM2, CCNDBP1, CCNG2, CCNI, CCT2, CCT4, CCT5, CCT6A, CCT8, CD200, CD274, CD2BP2, CD40, CD47, CD53, CD55, CD63, CD68, CD74, CD80, CD81, CD83, CD86, CD99, CDC26, CDC37, CDC42, CDC42SE2, CDKN1A, CDV3, CEP350, CERS6, CFL1, CFLAR, CFP, CHCHD1, CHCHD10, CHCHD2, CHCHD5, CHMP2A, CHMP3, CHMP4B, CHMP5, CIMAP1B, CISD2, CLIC1, CLIC2, CLNS1A, CLPTM1, CLTA, CLTB, CMTM6, CMTM7, CNDP2, CNN2, CNPY3, COA1, COMMD1, COMMD7, COPE, COPZ1, CORO1C, COTL1, COX14, COX20, COX4I1, COX5A, COX5B, COXFA4, COXFA4L3, CPNE1, CREBL2, CRIP1, CSNK1A1, CSNK1D, CST3, CST7, CSTA, CSTB, CTSA, CTSB, CTSC, CTSZ, CWC15, CXCL10, CXCL9, CYB5A, CYB5R3, CYBA, CYBC1, CYC1, CYCS, CYRIA, CYSTM1, CYTIP, DAPP1, DAZAP2, DBI, DBNL, DCTN2, DCTN3, DDRGK1, DDT, DDX6, DENND5A, DERL1, DGUOK, DHRS7, DNAJB6, DNAJC15, DOCK10, DPH3, DPY30, DRAM1, DRAP1, DUSP4, DUSP5, DYNLL1, DYNLRB1, DYNLT1, EBI3, ECH1, ECHS1, ECI1, EDF1, EEF1A1, EEF1B2, EFHD2, EID1, EIF1AY, EIF2S3, EIF3A, EIF3E, EIF3F, EIF3H, EIF3I, EIF3L, EIF3M, EIF4A3, EIF4B, EIF4E, EIF4E2, EIF4H, ELF1, EMC10, ENO1, ENSA, EPSTI1, ERGIC2, ERP44, ESD, ETFA, ETHE1, EWSR1, EXOSC1, EZR, FABP5, FAM162A, FAM89B, FBL, FBXO7, FDPS, FERMT3, FIBP, FIS1, FKBP1A, FKBP2, FKBP5, FKBP8, FLOT2, FLT3, FMNL1, FNBP1, FNTA, FOXN3, FSCN1, FTH1, FUOM, FXR1, FXYD5, FYB1, G0S2, G3BP1, GABARAPL2, GADD45B, GADD45GIP1, GAPDH, GBP1, GBP2, GCA, GGNBP2, GHITM, GLIPR2, GLRX3, GLS, GNAI2, GNAQ, GNB1, GNB2, GNG5, GNPTAB, GPBP1, GPR137B, GPR157, GPR183, GPSM3, GPX4, GRAMD1A, GRB2, GRHPR, GRINA, GRN, GRSF1, GSN, GSPT1, GSTK1, GSTO1, GTF3C6, GYPC, H3-3A, H4C3, HAPLN3, HCK, HCLS1, HCST, HEBP2, HIKESHI, HINT1, HLA-B, HLA-DOB, HLA-DPA1, HLA-DQA1, HLA-DQB1, HLA-DRA, HLA-DRB1, HLA-E, HMGA1, HMGB2, HMGN1, HMGN3, HMOX1, HMSD, HNRNPA0, HNRNPA1, HNRNPA2B1, HNRNPAB, HNRNPD, HNRNPDL, HNRNPF, HNRNPH3, HNRNPK, HNRNPM, HNRNPR, HOPX, HP1BP3, HPRT1, HSBP1, HSPD1, ICAM1, IDH3G, IDO1, IFI16, IFI30, IFITM3, IFNGR1, IFNGR2, IFT20, IFT25, IGSF6, IK, IL15, IL2RG, IL4I1, IL6R, IL7R, ILF2, IRF2, IRF3, IRF4, ISG20, ITGA4, ITGB1BP1, ITGB2, ITM2B, ITSN2, JAK1, JAML, JMJD1C, JOSD2, JPT1, JTB, KARS1, KDM2B, KGD4, KHDRBS1, KIF2A, KIF5B, KMT2E, KPNB1, KRAS, KRT10, KRTCAP2, KXD1, KYAT3, KYNU, LACTB, LAD1, LAGE3, LAMP1, LAMP3, LAMTOR1, LAMTOR2, LAP3, LARP7, LDHA, LGALS3, LGALS9, LIMCH1, LMAN2, LMBRD1, LRCH4, LRRFIP1, LRRFIP2, LSM1, LSM2, LSM3, LSM4, LSM6, LSM7, LSM8, LSP1, LST1, LTAP1, LYPLA1, LYSMD2, LYST, M6PR, MACROH2A1, MAD2L2, MAF1, MAGED2, MAGOH, MANF, MAP2K1, MAP2K2, MAP3K13, MAP4K4, MAPRE1, MARCKSL1, MBD2, MBNL1, MCM5, MCOLN2, MCRIP1, MDH1, MDH2, MED10, MED28, MGLL, MGST3, MIEN1, MKNK2, MKRN1, MLF2, MMD, MMP24OS, MNDA, MOB1A, MORF4L2, MPC1, MPC2, MPLKIP, MREG, MRFAP1, MRPL18, MRPL20, MRPL27, MRPL43, MRPL47, MRPL51, MRPL54, MRPL57, MRPL9, MRPS11, MRPS15, MRPS16, MRPS18C, MRPS6, MRPS7, MSN, MT2A, MTDH, MTHFD2, MTIF3, MVP, MYCBP2, MYL12A, MYL12B, MYL6, MYO1G, MZT2B, NAA20, NAAA, NABP1, NACA, NANS, NCCRP1, NCF4, NCOR1, NDFIP1, NDUFA10, NDUFA12, NDUFAB1, NDUFB11, NDUFB3, NDUFB5, NDUFB6, NDUFC2, NDUFS3, NDUFS5, NDUFS7, NDUFV2, NECAP2, NECTIN2, NEK6, NENF, NET1, NFKB1, NFKB2, NFKBID, NFKBIE, NHP2, NINJ1, NIT2, NME4, NMI, NOB1, NOP10, NOP53, NOPCHAP1, NPC2, NPM1, NR4A3, NRP2, NSA2, NSMCE1, NUCKS1, NUCLEOLIN, NUDC, NUDT2, NUDT21, NXT1, OARD1, OAZ1, OCIAD1, OGA, OPN3, ORAI1, ORMDL2, OS9, OSTC, OSTF1, P2RY13, P4HB, PAIP1, PAK2, PARK7, PARL, PARP1, PCBD1, PCBP2, PCGF5, PDCD2, PDCL3, PDIA3, PDIA6, PEA15, PEBP1, PEF1, PFDN1, PFDN2, PFDN4, PFKL, PFN1, PGK1, PGLS, PHB1, PHIP, PIN1, PKM, PLEKHJ1, PLGRKT, PLSCR1, PMAIP1, PMPCB, PNKD, POLR1D, POLR2F, POMP, PPA1, PPDPF, PPHLN1, PPIA, PPIB, PPM1G, PPP1R14A, PPP1R18, PPP1R2, PPP1R7, PPP2CA, PPP2R1A, PPP2R5C, PPP4C, PPT1, PQBP1, PRCP, PRDM2, PRDX1, PRDX3, PRDX6, PRELID3B, PREX1, PRPF40A, PRR13, PRRC2C, PRRG4, PSENEN, PSIP1, PSMA1, PSMA4, PSMA5, PSMB1, PSMB3, PSMB5, PSMB6, PSMB7, PSMB8, PSMB9, PSMC3, PSMD13, PSMD4, PSMD7, PSMD8, PSME1, PSME2, PTBP3, PTGES2, PTGES3, PTMS, PTP4A2, PTPN1, PTPN2, PTRHD1, PUF60, PYURF, RAB11A, RAB18, RAB1A, RAB29, RAB2A, RAB4A, RAB5C, RAB7A, RAB8B, RABAC1, RABL6, RAC1, RACK1, RAD21, RALA, RALBP1, RALY, RAN, RANBP1, RASSF2, RASSF4, RBM17, RBM3, RBM39, RBM8A, RBMX2, RBX1, REEP5, REL, RELB, REPIN1, RER1, REX1BD, RGS10, RHEB, RHOA, RHOF, RHOG, RIPK2, RNASEH2C, RNF114, RNF115, RNF7, RNPS1, ROCK1, RPA2, RPN2, RRBP1, RSBN1L, RSF1, RSL24D1, RSRC2, RSU1, RTF1, RTF2, RTN4, RUFY3, RWDD1, S100A11, S100A4, S100A9, S100B, SAMD9L, SAMSN1, SAP18, SARAF, SBNO1, SCNM1, SCP2, SDCBP, SDHD, SEC11A, SEC14L1, SEC61B, SELENOH, SELENOT, SEM1, SERF2, SERP1, SERPINA1, SERPINB1, SET, SF1, SF3A3, SF3B5, SF3B6, SFPQ, SFT2D1, SH3BGRL, SH3BGRL3, SINHCAF, SIRPA, SLAMF7, SLC25A11, SLC25A3, SLC25A39, SLC25A5, SLC25A6, SLC39A1, SLCO5A1, SLTM, SMAP1, SMAP2, SMC3, SMCO4, SMIM12, SMIM14, SMIM19, SMIM20, SMIM7, SMNDC1, SMS, SNF8, SNRPB, SNRPD2, SNRPD3, SNRPF, SNW1, SNX17, SNX2, SNX6, SNX9, SOCS1, SOCS2, SOD2, SP100, SP110, SPCS1, SPCS3, SPG21, SPINT2, SPPL2A, SQOR, SRGN, SRI, SRP14, SRP19, SRP9, SRRM2, SRSF11, SRSF2, SRSF3, SSB, SSR2, SSR3, ST13, ST3GAL1, ST3GAL5, STAT1, STK17A, STK17B, STK4, STOML2, STX4, SUB1, SUCLG1, SUMF2, SUMO1, SUMO2, SUMO3, SWAP70, SYNCRIP, SYNGR2, SZRD1, TADA3, TAF10, TAF1D, TAP1, TAP2, TATDN1, TBCB, TCF4, TCP1, TDG, TERF2IP, TES, TFRC, TGFB1, TGFBR1, TGOLN2, THEMIS2, THOC7, THRAP3, TIFAB, TIMM13, TM2D3, TMBIM6, TMED4, TMEM107, TMEM141, TMEM176A, TMEM176B, TMEM179B, TMEM230, TMEM50A, TMEM60, TMEM9B, TMUB1, TNFAIP2, TNFAIP8, TNFRSF14, TNFRSF9, TNFSF12, TNIP1, TNIP2, TOMM22, TOMM34, TOX4, TPI1, TPR, TPT1, TRADD, TRAF1, TRAFD1, TRAPPC1, TRAPPC2L, TRIM44, TRIR, TRMT112, TRNAU1AP, TSC22D4, TSEN34, TSG101, TSTD1, TUBA1A, TUBA1B, TUBA1C, TUBB, TUBB2A, TUFM, TVP23A, TWF2, TXN, TXN2, TXNDC17, TXNL1, TXNL4A, TYMP, U2SURP, UBA52, UBB, UBE2A, UBE2D2, UBE2D3, UBE2E2, UBE2F, UBE2I, UBE2L3, UBE2L6, UBE2N, UBL7, UBXN4, UCP2, UFC1, UFM1, UGP2, UPF3B, UPP1, UQCR11, UQCRFS1, UQCRH, USP12, VAMP5, VAPA, VBP1, VCP, VDAC1, VDAC2, VDAC3, VIM, VMA21, VPS28, VPS29, VRK2, VTI1B, WARS1, WASHC3, WDR1, WDR83OS, WIPF1, WIPI2, XRCC5, XRCC6, YBX1, YBX3, YPEL5, YWHAB, YWHAG, YWHAQ, YY1, ZBTB38, ZC3H13, ZCRB1, ZDHHC12, ZEB2, ZMAT2, ZMAT3, ZNF292, ZNF581, ZNF706
Column: 12967_2022_3620_MOESM5_ESM.xlsx-4_DEGs_mregDCs-4_Differentially_expressed_genes_between_mregDCs_from_solid_and_acinar_samples

Paper: PMC9502652 (part 1 of 3)
